Paper: PMC4945581
Gene lists read by software from the paper's tables and supplementary files (Rummagene). Names were converted to human gene symbols, whatever the organism studied; row order is not kept.

Column: mmc3.xlsx-up-GENENAME
Caption: (Figure 1C). Genes with predicted miR-29a target sequences at 3′ UTR were significantly upregulated (**Table S2**)  Table S2. Genes Up- or Downregulated by miR-29a Depletion by miR-29a Antagomir
Genes (139): PDGFRB BDKRB2 CASP7 MACROH2A2 NTSR1 BLMH NPTX1 GPR39 DENND2A NID1 PIGQ PLAU COL5A2 SURF2 FAM167A DMKN TEAD4 TRIB3 PRR4 TET3 BCL7A CABLES1 NSMF TFAP2C NATD1 ABCC3 CHAC1 SF3A2 DNAL4 AEBP1 ZNF324B ELN SLC6A9 SH3GL1 EIF4E2 SCML2 CPNE2 BMF ETV4 MICALL1 PTMS TEX29 ADAMTS2 ARMC7 CTC1 RAET1L C1QTNF6 SPSB1 MDP1 WWOX COL5A1 MNMIP1 ARFRP1 ARF5 SLC36A1 SLC2A14 FSTL1 COL5A3 POGLUT2 EPHB2 CHMP6 NCKAP5 LAMC1 H2BC11 ATF4 KRT80 MAD2L2 PEDS1 KIF26B SLC2A3 PPIC JDP2 CLDN1 SLC25A13 NDUFS7 PIAS4 CEMIP COL1A1 RAB15 DDIT4 GRK6 PRPF40B ZNF703 S100A16 DNMT3B ASPSCR1 CASTOR1 KLHDC3 MFAP2 LCE2A STARD9 STK32B DTX4 CD276 CCDC28B SLC7A5 ZNG1E XXYLT1 MEST NKIRAS2 VASH1 DENND3 MAML3 ALKBH4 BAK1 MPST ADAM12 RELB NOC4L PIK3CD NCR3LG1 GPR37 FRAT2 EVL SBSN ULBP2 COL4A1 COL4A5 GPRASP2 MYBL2 TMEM132D SYNE3 RCC2 MAZ SAMD1 CDC25B CALB2 TRIM6-TRIM34 BRD4 ADAMTS12 PCBP3 NRBP1 SPARC GTPBP6 TRIM16 HOMER2 SNURF RTL3 NMB

Column: mmc3.xlsx-down-GENENAME
Caption: (Figure 1C). Genes with predicted miR-29a target sequences at 3′ UTR were significantly upregulated (**Table S2**)  Table S2. Genes Up- or Downregulated by miR-29a Depletion by miR-29a Antagomir
Genes (100): HDX ARL5A SCRG1 TMBIM4 LRRCC1 CCDC122 TMEM161B GLIPR1 ZNF404 UBA6 C6orf120 LYPLAL1 F8 CCDC152 SCOC ZNF506 SAMD9 C10orf88 HAS2 GPHRB ITGB3BP CCDC90B DNAAF2 RWDD4 ZBED11 ATG4C LRRN3 ETFRF1 ZNF92 TMED5 PTGES3 LY96 HLTF ZNF107 POLR3G CD58 LRR1 KPNA5 ZNF441 BST2 TENT5A MACIR IKBIP EGF KLHL23 GPR180 TMEM255A C5orf34 AGTR1 RAP1B RAD54B DNAJB4 C18orf32 TMEM183A FERMT1 MSMO1 COMMD8 RIDA MAMDC2 COA6 PMS1 GRB14 OXTR TTC32 PON2 LEPR FAM111B PIGF ZNF680 SLC35A3 SCN2A CENPH CCNG1 DTWD1 PIBF1 HAPLN1 ACSS3 GXYLT1 IFIH1 STK26 FAS ZNF254 ZNF138 SSX2IP LOX TBC1D8B TGDS PLPPR4 GLMN UGGT2 GIN1 HECTD2 EXTL2 ZNF43 CD24 PKIB ACTR6 SGPP1 DCPH1 COL10A1
